Paper: PMC6918611
Gene lists read by software from the paper's tables and supplementary files (Rummagene). Names were converted to human gene symbols, whatever the organism studied; row order is not kept.

Column: 13073_2019_694_MOESM1_ESM.xlsx-imprinted_DMRs-Additional_file_1_Supplementary_Table_1_List_of_gDMR_Coordinates
Caption: DNA methylation of imprinted DMRs, annotations of gDMRs were taken from Sanchez-Delgado et al. [**1**]  Additional file 1 : Table S1: List of gDMR coordinates; list of ZFP57 binding sites in gDMRs; .xls, 25 KB
Genes (32): ZC3H12C, DNMT1, MCCC1, IGF2R, NAP1L5, FANCC, MEST, GLIS3, ZNF597, PEG3, PEG10, GRB10, SNU13, AGBL3, L3MBTL1, DCAF10, IGF1R, N4BP2L1, NNAT, MCTS2, HTR5A, PLAGL1, INPP5F, FAM50B, RGMA, ZNF396, FAM20A, PDE4D, RB1, SNURF, WDR27, LIN28B

Column: 13073_2019_694_MOESM1_ESM.xlsx-Zfp57_binding_sites-Additional_file_1_Supplementary_Table_1_List_of_ZFP57_binding_sites_in_gDMRs
Genes (24): L3MBTL1, ZC3H12C, SNURF, GLIS3, NNAT, INPP5F, FANCC, PEG3, SVOPL, PLAGL1, FAM20A, N4BP2L1, HTR5A, MEST, NAP1L5, MCCC1, RB1, ZNF396, ZNF597, DNMT1, SNU13, GRB10, PDE4D, FAM50B

Column: 13073_2019_694_MOESM5_ESM.xlsx-Hypometh_regions_KHDC3L_mole-Unnamed_8
Caption: filtered for 20-kb windows with a mole to control placenta methylation ratio of < 0.6**5**  Additional file 5 : Table S4. Hypomethylated regions in KHDC3Lc.1A>G mole; .xls, 56 KB
Genes (32): TBC1D30, FAM20A, RAPGEF5, CYP24A1, ZNF396, PTGDR, NPY, SPHKAP, WDR20, HECW1, DNAH7, ST8SIA1, CCDC71L, DNMT1, CMTM3, RNF141, TNFRSF11A, GLIS3, IL12RB2, RASGRF1, ZC3H12C, FAM149A, FGF12, RHOBTB3, GRID2, PDE4D, PCSK9, PRDM11, SCIN, DCAF10, JMJD1C, N4BP2L1
